Source: Rummagene, which extracts columns of genes from supplementary tables. Genes are given as human symbols even where the study used another organism, and not in the table's order.

Genes (209): G0S2, SIGLEC6, NEFH, FKBP2, SAFB, UBE2S, ANP32B, VIM, AIP, TIMM13, POLR3GL, RPL41, B2M, MEX3D, SURF2, MAGOH, PPP1R3F, RPS8, EIF2S2, IGSF3, H2BC3, RPS17, FLOT1, H3C7, CTSZ, CD63, PEBP1, RPS7, FERMT3, RPS9, C9orf78, CCDC9, GABARAP, MAP7D1, TRIR, H4C5, MRPS26, CCDC85B, RABL6, FAM50A, GADD45A, NUDC, PPP1R14A, PRPF31, TESC, TSR3, MYL6, CCDC124, H1-3, LSM6, H2AC14, SET, RPS2, PFDN2, TFPT, EEF1A1, COPRS, KIF1A, RPL21, H4C4, SUMO2, MYH9, HMGB2, PTMA, PIN1, LRRC45, ACTB, TPT1, CHCHD2, PCBP1, NTHL1, H2AC12, DCTN2, H2AC13, H2BC14, HDGF, LAMTOR2, PMVK, PPIA, MYDGF, RPL35A, RPS29, SURF6, H2BC12, SART1, TOMM7, TBCA, ASMTL, PRPF18, SORBS3, OSM, H1-2, NACA, RPS3A, CENPW, NUCLEOLIN, YBX1, NT5C, CHMP4B, H4C13, ATP5ME, RPL10, H3C3, ATP5F1D, CDC20, H4C6, CLTB, TCEAL4, PAXX, GFER, COMTD1, RPL9, NOL7, HNRNPUL1, TCOF1, HNRNPAB, LRP5, RPS19BP1, IRAK1, TMA7, ACTN4, HNRNPM, HMGN2, DUS1L, RPL7A, TWF2, FAM174A, H3C2, NPM1, PLEKHJ1, FTH1, RRP1, CAPG, SNRPD3, HNRNPD, H4C3, PPP1R12C, TMSB10, HNRNPDL, RPL19, PFDN6, AATF, RPL36, H1-5, PSMC1, NSRP1, RPS25, ZNF511, H2AC16, NCBP2AS2, SNRPG, SF3A2, RPL22L1, DBI, PIN4, H2AC21, PPM1G, PSRC1, SELENOH, OPTN, RRS1, RPL23, SAPCD2, KRT10, JPT1, HIRIP3, TMSB4X, BAG1, EBNA1BP2, HMGN1, COPS9, EIF3G, NIBAN2, RPS6, H2AC4, H3C11, RPL27A, ATAD3A, H2AC8, RPL36AL, PDF, IL31, ATP5IF1, RPS27, REXO4, C1QBP, SCAF1, CENPA, SRP14, C1orf35, MRPS9, RGS16, OAZ1, CDC37, GTF2F1, EDF1, PDAP1, H2AC20, CCDC51, RPL26, CCDC59, AXIN1, DRAP1, CTSL, MZT2B, LENG1, SELENOS, KIF1C, H1-4
Column: 41598_2020_63741_MOESM1_ESM.docx-0-Gene_name
Caption: with WNT5A with an FDR < 0.05 and a minimum of 2-fold change (Table **S1**)  Supplementary Information

Genes (6): IL31, RPL13A, IL4, IL13, IL5, B2M
Column: 41598_2020_Article_63741.nxml--Amplicon
Caption: The C57Bl/6J-TetO-Wnt5a (hereafter referred to as TetO-Wnt5a) and FVB/N-Tg(Tagln-rtTA)E**1**  Primer sequencesrtTATetO-Wnt5aMUC5AIL4IL5IL1318S ribosomal RNAB2MRPL13AIL3118 S

Paper: PMC7174298
